Paper: PMC2773734
Source: Rummagene, which extracts columns of genes from supplementary tables. Genes are given as human symbols even where the study used another organism, and not in the table's order.

Column: mv-v15-2146.nxml--Metastatic_suppressor_genes
Caption: be expressed in metastatic tumors and unexpressed in non metastatic tumor (Table 2 and **Table 3**)  Represents the list of oncomirs in uveal melanoma, targeting tumor suppressor genesCDKNICPDGFRLCAV1CDKN1AFZD6TGFBR2EXLT3HYAL1RB1BRCA2NEK1DLEC1TSSC1LATS1PINX1GAS1RPS29S100A2BIN-1TP53PTPRGSEMA3BTSC2
Genes (5): BRMS1, CASP8, DLC1, KISS1, LZTS1

Column: mv-v15-2146.nxml--Tumor_suppressor_genes
Genes (20): BRCA2, CAV1, CDKN1A, DLEC1, EIPR1, FZD6, GAS1, HYAL1, LATS1, NEK1, PDGFRL, PINX1, PTPRG, RB1, RPS29, S100A2, SEMA3B, TGFBR2, TP53, TSC2
